Gene lists read by software from the paper's tables and supplementary files (Rummagene). Names were converted to human gene symbols, whatever the organism studied; row order is not kept.

Genes (17): TMPRSS2 CHD3 INHBB TCF7L2 TBX1 AR MAD1L1 FOXP4 BSN TERT KLK3 FERMT2 ANO7 CRTC2 EBF2 TAB3 PKNOX2
Column: v319.xml-Table_3-Nearest_gene

Paper: PMC10591852
